Paper: PMC11494089
Source: Rummagene, which extracts columns of genes from supplementary tables. Genes are given as human symbols even where the study used another organism, and not in the table's order.

Column: 41598_2024_Article_76522.nxml-Table_1-Gene_symbol
Genes (18): AK5 APBB1 ARL4D ARRDC4 ATF3 BMERB1 CDKN1C CHAC1 CSF1 CTSZ HDX HSD11B1L NEDD9 PTPRB SOX9 TCAF2 TXNIP ZNF285

Column: 41598_2024_Article_76522.nxml-Table_4-Gene_symbol
Genes (17): ABCB9 ARRDC4 ENTPD5 FIBCD1 HK2 OMD PAG1 PASK PLIN2 RAD51B RASSF7 RFC3 TNFRSF6B TPGS1 TXNIP WDR97 ZNF784

Column: 41598_2024_Article_76522.nxml-Table_5-Gene_symbol
Genes (11): CHD6 EGR3 PDK3 PRKD2 PTER RBPJ RTL6 SEC11C SIGMAR1 SMCHD1 ZNF148

Column: 41598_2024_Article_76522.nxml-Table_6-Gene_symbol
Genes (15): AQP11 ATP6V0E2 DOHH ERO1A FAM162A GAPDHS GYS1 HILPDA IFI35 LPXN PLEKHG4 PRR5L PTPRQ SLC5A10 TBX3

Column: 41598_2024_76522_MOESM1_ESM.pdf-0-Gene
Genes (24): C3orf18 CALML4 CAST CDK2AP2 CDKN2D CSPG4 GLRB GNS IFI6 ITGA11 KHDRBS3 KLHL5 LURAP1L MINDY4 MUS81 PDE1A PLD3 RPS6KA6 SLC30A4 SPARC TCF4 TRA2A ZNF181 ZNF549

Column: 41598_2024_76522_MOESM1_ESM.pdf-1-Gene
Genes (18): ACOX2 ANXA1 BGN EFEMP1 GDF15 GSTM3 HOXB2 ID4 INHBE JPH2 KCNMA1 LIN7A MID1 PLEKHF1 PREX1 PTGS1 SLC7A8 ST3GAL5

Column: 41598_2024_76522_MOESM1_ESM.pdf-2-Gene
Genes (20): AGAP9 ATAD5 CD274 CDC20 CDCA5 CFAP206 DNM3 EFNB3 ENTPD3 H3C1 HPSE KCTD4 KDM4D KIF20B KRT8 L2HGDH RASL10B TACSTD2 YPEL1 ZNF326

Column: 41598_2024_76522_MOESM1_ESM.pdf-3-Gene
Genes (16): ATP5F1A CACYBP DOLK ENPP4 IFI27 IFI44 IFI6 IFIT1 IFIT3 IFITM1 ISG15 MX1 NADK PFKFB4 PLSCR4 RIGI

Column: 41598_2024_76522_MOESM1_ESM.pdf-4-Gene
Genes (19): AXIN2 CDKN1A CEBPA CEBPB CEBPD EPAS1 FABP3 FABP4 FAS INSR KLF6 LPIN2 NANOG PLIN2 POU5F1 PPIA RPS23 SOX2 WNT5B
